Paper: PMC9875418 (part 2 of 3)
Gene lists read by software from the paper's tables and supplementary files (Rummagene). Names were converted to human gene symbols, whatever the organism studied; row order is not kept.

Column: 12885_2022_10433_MOESM9_ESM.xls-Sheet1-Unnamed_1
Caption: Additional file 9
Genes (2447): UTP4, GCNA, POT1, ARFIP1, OLFML2A, RPS6KA4, EIF4EBP2, CENPV, EIF4EBP1, GLUD1, STXBP5, MAP2K6, PIGS, PARP9, UQCC5, ISG20, MBD6, RMI2, IFIT3, CRTC3, SLC3A2, FNIP2, GNPDA1, PTGFRN, BAZ1A, SLC7A1, NEK9, MBP, DPAGT1, EAF2, TTYH2, MDC1, DENND2D, TLCD2, DENND11, RND3, ANKRD54, IGF2BP3, SRSF9, PXMP2, DCAKD, ZMYM2, MARS1, WNK1, DHX33, AP1G1, GRAMD1C, CPD, NCOA4, ASCC3, GNA12, NIF3L1, PARN, ATP13A3, TRIT1, CTPS2, FAM219A, TADA2B, ABTB2, MEGF9, ATAD2, FASTKD2, PLS3, TUBB2B, LBR, ZBED1, NR4A1, RLIM, TRPS1, TRNAU1AP, SELENOT, HDIP1, GALNT7, JAM3, PXK, SLC16A5, DIS3, HSPB1, EGFR, LYSMD2, HDGF, URGCP, RNPEPL1, CAPN2, CACNA2D1, FANK1, SUMF1, DENND10, LFNG, RILP, ACSL1, MED1, PPP2CB, LIPH, BET1L, MAP1B, UBTD2, CDCA8, ADIPOR1, BMPR1A, ARHGEF25, HMG20A, TYRO3, ANKRD11, EHBP1, LPP, HNRNPA3, SSX2IP, SLC25A30, PHF2, CHAF1B, DYNLL2, POLB, CPNE3, MCM2, MBD3, ST3GAL5, ZFYVE21, GRB10, DFFB, ISOC1, CAVIN3, TOM1L2, CLPB, LIF, C1QBP, NHP2, CNTF, MIB1, SLC12A7, PCNA, FBXO3, NRAS, GLYCTK, PPP1R8, GJA3, MLXIP, LRP4, PRRC2B, ZMAT2, CHST15, KMT2C, GJA1, VWA5A, HAUS3, ATP6V1H, TGFBI, CLDN4, SKIDA1, IQSEC1, DMXL1, XRCC5, FAM234B, SOD2, MOCS2, KCTD14, CHM, RALGAPB, PTTG1IP, CD151, SLC35D1, WSB2, BRD3OS, PI4K2A, ZNF512, H3-3B, HLTF, SON, EDARADD, TMEM183A, HYCC1, SCCPDH, AGBL2, SNRNP27, SH3BP2, LMTK3, PLAU, EEIG2, KCNQ2, RAI1, METTL9, N4BP1, COIL, RAB14, ADGRE5, TSPAN4, GMPR2, UAP1L1, GDAP1, CDC42BPG, TMBIM6, NCAPH, NCOA3, LRBA, ABCF1, SREBF2, NPRL3, LGR4, BMAL2, PTPRJ, RAB12, CES1, SEPTIN9, GNPDA2, TSSK6, ZNF81, H2AJ, ALYREF, FRS2, CLCN5, ELL, DHTKD1, ZBTB4, LIMD2, WDR36, APOO, MAD2L2, NASP, KCNN4, EIF1AX, CCDC88C, MGAT5B, DNAJC21, ZFTA, ZNF670, RBPJ, SSH3, APOL6, EMP2, SEPTIN2, LRRC8B, CD109, TPR, DYRK1B, LIG3, PLEKHO2, FANCG, TRAPPC13, GOLGA3, ZDHHC5, TRMT10C, KLHL14, EBNA1BP2, RPL23A, UNC5C, TIMM9, PIK3R3, OCLN, ANAPC1, FKBP1A, RNF25, RMDN3, USP54, TNFAIP8, CLIP4, SEC22B, RPRD1A, UBE2M, PLAAT3, NPW, ZSCAN32, ITGA3, GPR107, MYLIP, SIPA1L3, C11orf68, GLCCI1, NUDT21, ARHGAP11A, KDM6B, LAMP1, MARS2, DNAJC7, BAIAP2, CFAP126, CENPA, ARL1, TUB, RNF114, ZNF496, SDCBP, GNG12, TOB1, HIF1AN, LSM14A, TMED4, HAUS5, LAMP2, ARHGEF35, PEBP1, STK39, ZBTB7A, TMED8, TMEM131, LMNA, KLHDC10, ERCC8, TESMIN, GINS1, ASB3, NUP155, PSME2, USP12, GPR180, WASF2, FARP2, PPP6R2, AGO1, COTL1, ARL6IP6, COLGALT1, NRBP1, SBK1, UBE2R2, RPAP1, IDH1, PRR11, CDS2, TCAIM, ZC3HC1, ZNF628, TMEM25, KDM6A, NUCB2, SCML1, EIF2S2, NECAP1, ARIH1, RRAS2, WDR27, TOPBP1, FAM133B, AKIRIN1, SSH1, SCG2, RAB5A, TRMT11, YBX2, WDR17, AASDH, RAB7A, CYB5R3, ITPRID2, TMEM135, CAP2, TMEM80, BCAM, PSAT1, ABCB9, ATF5, GRIK4, GSKIP, DAAM1, FNDC10, SOX9, NME4, TNK2, SLC16A2, PAK1IP1, ANKFY1, PRPF8, DHCR7, SPHK1, IGF2, TMOD3, CHD5, SLC26A11, PFDN4, IFT88, PEAK1, SPNS2, YWHAB, CHCHD6, DBT, TRIB3, ARRDC4, MERTK, TMEM164, PLEKHG4, BRD10, FNDC3A, ARPP19, SHARPIN, KIRREL2, RP1L1, HMGA1, GPATCH2L, MMD, ACTR8, FAT1, DDI2, IARS1, CAV1, SNX3, OR2B6, SIRT2, YARS1, SUCO, HIPK3, MUS81, PIP5K1C, PPARG, NMD3, DLX4, SEC24C, CASP3, LNPK, CDH1, SH2B3, SAT1, EIF4E, ZNF696, ENPP3, TENT5C, WNT7B, STC1, NAA16, CDV3, ABCD4, CCNB2, GALNT1, BAZ2A, CHAF1A, C2CD2, WDR75, MYBL2, PATJ, ZDHHC23, PATL1, LYRM7, IMPDH2, ARFGAP3, TPCN1, ADCY9, YJEFN3, ST3GAL4, CNOT6, HNRNPH3, DDAH1, PROSER1, SLC35E2B, MANBA, RAB1A, MTHFD2, DEGS1, DRAP1, IL6R, APC2, PSEN1, KIF11, GOLM1, STARD3NL, COL13A1, TOMM34, HAP1, ANKRD52, FTL, ADORA2B, TCTN3, MAP1LC3B, ITPKB, PIGZ, LAMA4, SLC2A4RG, RSBN1, HMGXB4, PTPN4, ALPG, L2HGDH, TYK2, EML6, FADS2, ARHGEF16, SERPINE2, KREMEN2, IPO9, NAPEPLD, LCMT2, ZNFX1, SMS, COL11A1, SHMT1, TECR, EFHD1, CDC50A, E2F7, UBE2A, AFF1, KRT8, G3BP2, ATG9A, HNRNPF, NCK2, R3HDM1, DDA1, FAM222B, ATP9A, HEG1, VPS28, TOR4A, MCUR1, CEP44, LTBP3, ITGA5, DUSP22, FEM1B, DAPK3, PLEKHG5, MAT2B, SS18L2, SSC5D, CCNJL, URB2, TMEM270, STK4, GAN, OSBPL11, ARHGEF1, COX6A1, LMO7, THAP4, ERN1, IFFO2, TANC1, ELK1, ZBTB7B, CDC14B, H2AZ2, EMD, PGAP2, METTL1, RGMB, HSF4, CTDSP2, CYSTM1, ZNF865, APOE, CMPK1, PPP2R1A, ATR, RNH1, FITM2, RAB11FIP4, STC2, EPHB4, ISY1, RASSF1, MAPRE3, TPM4, ALG8, HEATR1, MRPS12, LIAT1, EPN2, CDC42SE2, KLF11, EIF2B5, PCMTD2, CREG1, PEAR1, BACH1, ATP6V1C1, OLA1, CNN2, SLC44A1, ERG, HERC1, GPS1, ZNF365, CELF1, TOR1A, GLO1, ADAMTS15, ELF4, THNSL1, KLC2, EDEM1, RHBDF1, NAMPT, NCS1, NME3, VPS8, TRIM21, PKD1, PPP2CA, CACUL1, TXNIP, FOSL1, AREL1, ATXN1, SFRP1, TAPBP, LRRC47, ORAI2, TRABD, FAABTP, NOL4L, RNF169, GRAMD1A, ARPC5, SAMD4A, VAMP3, TMEM63C, RASGRP3, EPS8L2, BAK1, CCDC28B, TRAPPC6B, PPIP5K2, CAPN15, CSRNP1, PAX2, IFITM2, CNOT1, TP53, ABCC4, ATG2A, CYRIB, GTPBP1, TAF1A, IRF2BP2, SMARCA5, ERO1B, CUL5, SUSD6, RAC1, CDC26, EEF1AKMT3, USP22, CNNM3, SLC25A17, RAVER2, ZNF780A, PLXNB2, PNPT1, PHF8, RAB11FIP5, SETD3, DUSP6, FKBP3, GDA, FLAD1, HMBS, DOT1L, AP2A2, FRMD6, TTYH3, SEMA4B, JUP, CEACAM1, UBE3C, SLC19A2, CHEK2, SLC35F5, SPRED2, FAM3C, RCHY1, RRP12, FAM117B, TMCO6, PLEKHB2, KPNA2, ZFAND3, CFL1, EIF4G2, CDC123, SPTBN1, ASH1L, PHF6, CERS6, CHP1, ANKRD50, ZNF691, IGF2R, LRRC59, PAIP1, ATP6V0E1, TAF7, GIPC1, TMEM43, TARBP2, ZNF672, MET, ALKBH8, CACHD1, RNF144A, BRMS1L, QPRT, IL33R, PKP3, USP32, SYNM, MRPL58, STAU1, LRATD2, AXL, TACC2, PVR, ATXN2L, DCTN2, NXPE3, LIN28B, OGG1, VANGL1, MYH14, SLC2A11, RNF135, BRI3BP, PLXNB3, HSD17B14, BBS10, SLC31A1, VAPB, CEP41, VWCE, SH3KBP1, TULP4, MAP3K2, MORN4, B3GNT5, CAST, TMEM237, PLEKHG1, WDR35, KLF16, METTL15, NEK1, ARHGAP1, CSF1, PRR3, LACTB2, FAM91A1, COPS2, PTPN11, MLEC, PPP1R14B, TTPAL, PIP4K2B, CCDC150, TERT, CSNK1A1, RBM22, RIOK1, ARFGEF1, CYB561, ZFP36L1, TBXA2R, DPH3, ANK3, RHEBL1, KRT80, MAU2, JAG2, AKT1, MAZ, SEC61A1, CHUK, NCKAP1, ITPKA, POLR2D, CIAPIN1, SLC25A1, XIAP, RSRP1, ZBTB39, NOTCH2, GIPC3, SPSB1, SLC7A5, ADNP, ARV1, HEXB, CLPTM1, TAF12, RREB1, SEMA4C, MISP, HMG20B, TAF11, COMMD10, SGPL1, ARL15, CSDE1, RPA1, XPO4, PNKD, MIMS2, C14orf132, TMC7, NIP7, GNB1, ADGRG1, USP9X, IRF7, CYP51A1, CPT1A, COL27A1, COQ9, TRIM8, EIF5A, IRF2, RC3H2, CALM3, BNIP3L, HES4, B3GNT7, RRAS, MAGEF1, SERPINE1, TRAPPC11, CXCL1, ZNF107, RIGI, STK40, TXNDC5, PPP1R14A, CCDC138, ELOVL6, NDUFS1, TMCO1, RBMX2, YME1L1, NPAS2, BIRC5, ZNRF2, FANCD2, SMU1, GPS2, NLN, GPD2, LDHA, RPGR, POC1B, JDP2, MAMDC4, PLXNA1, RBM8A, LNPEP, ZBTB44, ZNF598, NFE2L3, TMEM250, CD2BP2, CTDSPL2, SDC1, HK1, DUSP3, SHOC2, SEC63, CMTM6, GINM1, VASN, COL3A1, SPCS2, RAD23A, COL22A1, CMTM7, ZNHIT3, MPP1, NR5A2, PPFIBP1, ATXN3, PLXND1, SLC16A3, STMN3, CFAP418, INSIG1, AKIP1, PYCR3, ENTPD8, ZNF649, TNFAIP2, SEH1L, ZNF680, ATP2B4, MAGEE1, CIP2A, PDZD4, DDX3Y, STT3B, JUN, UCN, KPNB1, LPAR3, DZIP3, TSPAN17, RAB6B, JMJD1C, FAM217B, LONP2, ZFP91, IMP4, UBE2E3, ATL3, PJA2, SHANK3, PHF5A, LGALSL, PACRGL, IQGAP2, ABHD12, AKAP13, MSL1, ATP8B1, PLEC, CLCC1, REXO1, GTF2I, TXNDC17, LTBP1, GSN, ISYNA1, TTC3, ADH5, ARF1, DUT, RCAN1, TAPT1, STEAP3, SCD5, UEVLD, BRD8, OAZ2, G3BP1, LATS1, PAN3, TRIM27, CX3CL1, ZNF485, CACNA1G, CBX5, FAM171B, AHNAK, AREG, TKFC, ZBTB37, GCNT2, RAB22A, USP31, FAM53A, METTL8, B3GALT9, ETS2, CEP120, STRADB, KATNAL1, CAB39, ERCC1, CUX1, UBE4A, WDR5B, ARMC9, UNG, DPY19L3, TGFBRAP1, CLMN, TLN1, CAMK2N2, LIX1L, CSTF2, MRS2, CMIP, CSNK2A2, ZNF254, SAXO6, GOLGB1, PTP4A3, GAPVD1, ENTPD4, SPIN1, UBE2L6, RBM4, WDR77, REV3L, MOCS1, KAT6A, LSG1, PLEKHH2, TOR1AIP2, ZSWIM8, SRSF6, RHOD, PTBP1, TRIM66, ANAPC13, ST13, FAM216A, ARHGAP42, ZNF532, UMPS, MMS19, CEP170, TLCD5, DDX39B, PWP1, TRAPPC2, MACF1, NPEPL1, GCLC, TMEM64, APTX, JCAD, SMARCAD1, BOD1, PSMD11, NOP53, SNRNP25, RASL11A, ENTPD7, GPX3, ZBTB24, GNG5, GGA2, MRPS18B, ZNF469, PRSS23, GMFB, CAMLG, DNAJC5, HSBP1L1, BFAR, RER1, AP3M1, ATP6V1G1, ATP5F1D, POLE3, RNF130, EIF6, GRIN2D, SZRD1, NSMCE4A, HNRNPA1, SLC68A1, ZNF276, RANBP2, H4C8, ANO8, NFIX, PAQR8, FBXL18, SFXN1, UBE2J1, L3MBTL2, TGOLN2, SLC2A12, KIDINS220, TOMM22, CSTPP1, PHF21A, RCC2, ECE1, RNF34, UBE3D, TIMELESS, LRCH3, FOXQ1, MGAT4B, GARIN2, MIGA1, SUPT16H, MAPRE1, MYEOV, HIRIP3, TMEM141, CKS1B, WIPI1, KLF3, PLAGL1, KIF23, PMM2, AFF4, RBMS2, PPL, EPDR1, OPN3, LAGE3, MINK1, FILIP1L, TMEM33, ACSL4, AGPAT3, FAM107B, CDAN1, CAT, UBALD2, SEC24D, HAS3, METTL22, METAP2, CALR, GTSE1, MNT, ANO6, ZXDC, SQOR, MMP16, GAPDH, TMEM192, MED12, LPIN3, AK1, KBTBD2, SNX12, BAG6, TMX4, TIMP2, LMBR1, MOV10, UBTD1, CSNK1G2, P3H2, PSMD5, EXOC1, ARPIN, GSPT1, SPTLC1, PAICS, RHBDD3, AGFG2, SESN1, ZSCAN29, MED24, PFDN2, LDLRAP1, GAB2, ANLN, AP1S1, BCL7A, PRUNE1, LRP10, PPP6R1, MMAB, TMEM14A, OXNAD1, FAM111B, FYTTD1, PGPEP1, STXBP1, MARCHF6, STX2, TMEM245, COXFA4L3, TNFRSF21, CCSER2, CENPE, POM121C, CHD2, GALNT10, POLR3D, ZNF516, SLC38A9, DGCR2, CDKN1A, SERPINH1, ATL2, SIAH2, DNAAF2, EFHD2, COPRS, SWAP70, PHLDA1, CD70, CLIP2, HDGFL2, SYT1, SMARCD2, SLC4A7, ERMP1, DCP1A, MCM7, HMGB3, HSPA14, NACC2, HNRNPD, BCL2L11, PSPH, SPTBN2, IDUA, GALNT11, NUP37, NKTR, TRIOBP, F2R, EXOSC9, SNX17, HYPK, ECT2, TAF5, LEMD2, IMPDH1, MRPL18, SFT2D2, PSMC4, PYURF, SQSTM1, CEP20, STX6, LRP1, EPS15, XYLT2, ASAP2, ALKBH1, MCM5, ARL4C, TIAM2, RHOA, SDF4, ASB13, ZDHHC18, CIB2, ADRA1B, LPAR1, NFYB, NICOL1, HMCES, SMYD2, RAB43, CMTM4, PHF20, PER1, DHFR, CALM2, NUDT7, ZNF627, TRAPPC14, SLC7A11, MANEAL, GPRC5B, ECI1, COBLL1, APH1A, PRR7, RPP40, CERK, CKAP2, MSN, CUEDC1, F11R, MAFG, MYPN, INF2, PHF1, ICMT, DLG5, WDR82, BAIAP2L1, MAFK, DGKZ, KIAA1217, MCM4, USF2, PSMB4, NRP1, CLIC4, MAD2L1, LRRC8A, VPS13A, DPYD, PLPP5, FBXO5, ZFYVE9, CPNE2, DDX6, ZZEF1, MUL1, SKA3, TMEM131L, EFR3A, ELOVL5, EXO1, DCTN5, TSC22D2, AJUBA, NEDD4L, NUDT3, CLIP1, GAL3ST4, MELK, TP53INP2, AIFM2, MYD88, UBE2L3, LDB1, KMT5A, RHBDF2, RGL2, AMMECR1L, OCIAD2, APEX2, BBS2, RTF1, OSCAR, DERA, RUSC2, MORF4L2, MARCKSL1, PRSS33, CIAO2A, HDLBP, TOPORS, SHTN1, EIF4A2, NHSL3, CBFB, HMGCR, MCCC1, RNF38, SLC6A6, PSMB2, MAP3K10, ZBED3, MAK16, C3orf38, HAPSTR1, PADI2, NPC2, ANTXR2, SH2B1, PAPSS2, BLTP1, CDC6, GID8, PIEZO1, IREB2, ABCC5, GSPT2, PRDM4, PPP1R12B, MARVELD2, SMIM10, ITSN2, SESN2, INCA1, TRPM8, CYCS, ARHGEF12, ERF, TOE1, APOOL, SH3BP4, PAK2, HPRT1, MAP7, PLPP2, BRAF, SNX9, GPRC5A, TMEM181, WAPL, HSPA5, MYC, PLCD3, MEF2D, COL5A2, NONO, ARL8B, RBL2, ATP6AP1, CUL4A, KHNYN, AGK, OSMR, CDCP1, PTS, AKAP9, GXYLT1, YPEL5, GOLGA4, RRM1, DHRS3, POLR1B, ABHD14B, CDK10, MARCKS, PSMB9, ZHX1, SOCS1, CCN1, DPM3, FDX1, PPA1, KIF1A, RTN4, E2F8, MXRA8, SH3PXD2B, MDH1, ARHGAP31, PGAM5, SLC38A1, MXRA7, SYNJ1, AK3, CFAP46, DUS4L, TBC1D2B, TICRR, SSTR2, SKA1, EPB41, CNOT10, EPCAM, LLGL2, ZNF655, AIG1, DISP2, LTB, TSPAN12, MAP3K11, TIMM10B, IQCB1, ANKIB1, FUS, NKIRAS2, MROH6, PRSS22, GOLGA2, ATG12, PUM2, TMEM59, ZNF367, THADA, FXR2, GOLGA8B, MFAP2, NEIL2, TMEM140, RAD21, SPIDR, ST6GALNAC4, OCRL, INTS15, MEX3D, SHLD2, NUDCD1, FBXO2, CDK13, CDR2, ADRB1, NAP1L5, COQ5, B4GAT1, FKBP10, PNPO, MAP2K4, UBE2O, SOAT1, PTK7, AFG1L, RDX, SCNN1B, MTERF3, BTRC, SF3A3, JADE2, RNF216, VEGFB, GARS1, KIF5B, NUDT19, UPK3B, VPS37B, PDE12, MICB, KLHL42, TNFRSF12A, METTL3, ZNF207, FN3K, WASF3, PPP6R3, RECQL, FAM8A1, AIDA, NUDT8, MCM9, INPP5A, ANKRD20A1, GBF1, PINK1, STX1B, SRF, DARS2, WHAMM, STIL, PEX13, UTRN, SDK1, CAPZB, GJB2, B4GALT5, YIPF2, APMAP, TPBG, HMGB2, CEP55, MALL, NR1H3, YY1, DALRD3, CD24, MAT2A, DCLRE1A, SPAST, CRACR2B, PLAGL2, MFSD8, USP47, SRSF2, NCKIPSD, LMLN, MIDN, TNFRSF11A, HSDL2, GTF2A1, NUP133, CORO1B, LPIN2, AHNAK2, UBXN2B, CEMIP2, MFHAS1, GPER1, RNF145, SERP1, UBXN11, EPHB6, TMEM222, TBXAS1, MSRA, EIF5, SPDL1, PTDSS1, RCC1, TDG, PIR, TIPIN, UHMK1, SNRNP200, CENPO, KCTD7, NUB1, WDFY1, PUS10, CAVIN1, ANKRD13A, SLC35E4, CHPF, MRPL35, TRIB2, TMEM116, CTSD, ZDHHC7, DLG3, ABR, XPR1, H1-0, STAT3, OTUB2, FXR1, CSTB, CHMP4C, USP16, NCKAP5L, TBC1D24, RSF1, TAF5L, METTL4, LARP4B, UTP14A, KRT10, VPS37A, ZNF780B, NAA40, DCAF13, CERS2, RNF207, ZMAT5, LDLR, ADAM10, ITGB3, FERMT2, CDC20, ARHGAP35, NACC1, CNN3, ZNF766, CCNYL1, LTBP2, SLC25A13, MYH10, TOP2B, FSCN1, TNC, SUN2, KLF6, PGM2L1, SERINC1, ZNF677, PPP2R1B, CEBPD, ZNF18, KIFC1, LIG1, XRN1, PNRC2, YKT6, FBXO27, IFT57, MREG, TKT, TCF25, PTGES3, SLC4A11, DMTF1, RARG, PCYT2, FKBP9, CYP1B1, PRR12, B2M, CTR9, DUSP12, HNF1A, UBE2Z, POM121, SPIRE1, MCM3, GPIHBP1, GSTK1, MSH2, SCAF1, MIER3, KNL1, ATP11C, PRKRA, PAFAH1B2, SMPD1, PHLPP2, BSCL2, KIAA1549L, SPRY2, PPP2R3A, GNPNAT1, PHF19, DIAPH1, HNRNPR, NT5DC3, XKR8, NDUFA12, FZD6, JAK1, EPHA2, TMCC1, CDIPT, NOP56, EXOC2, TRAF3IP2, RRP15, EIF4B, XPNPEP1, RAD18, JAZF1, NUP153, UGDH, PPP2R5B, FABP5, UNKL, LRRN3, RRBP1, HELZ, HIP1R, SERINC5, EPN1, RBBP6, TRIP13, PSKH1, ERBIN, NUP58, SLC67A1, PHLDA2, CNOT12, CDC25B, SLC25A16, SLC75A1, ZMIZ1, INTS10, MIB2, ARRDC3, SLC35D2, PCDH18, TTC31, BRWD3, WDHD1, PLEKHG2, ARHGAP5, COL9A3, TNS3, HDAC4, INAFM1, IQCN, SLC25A36, PLEKHM1, AP1S2, BRCC3, PCYOX1, RASGEF1A, ERCC6, AFG3L2, UBA5, PCMTD1, PPP1R3D, TPD52L2, PHACTR2, SGO2, ZNF609, TANC2, SDHC, DNAAF9, C20orf96, PPP3R1, STXBP3, FOXO3, RBFOX2, ASPM, KIF16B, SCOC, SMAD3, SMURF1, CD63, TFB1M, BICRAL, NAP1L4, GPAT3, ARFGEF2, RGN, MIDEAS, NIFK, TMEM167A, PPARA, IQGAP1, MAN2A2, DDX28, DYNC2H1, UTP18, SF3A1, SVIL, TBC1D20, FBXW8, TMEM184A, CRABP2, VRK1, DPY19L1, FBXO11, CMBL, ARHGEF9, CD44, ACTN1, LAMC1, ZNF275, NT5E, SKA2, POLR2G, TMEM63A, CALM1, AMOT, CCDC43, NIPA2, BCL7B, MARCHF5, ETV5, ACVR1B, CHDH, ZBTB47, NCR3LG1, DICER1, XBP1, MORC2, LDAH, RYK, RNF11, ENDOD1, HFE, STRN3, AKT1S1, TTC39A, TIA1, NRARP, PLIN4, KRT15, DBR1, PLCE1, GIGYF1, KIAA0319L, SNX13, SLC9A7, ZNF146, SEPTIN8, SORL1, ZNF106, CCM2, CCDC9B, LIMK1, SSR1, ARMC10, KDM5A, SSH2, NOAZFP, B3GNT9, ZBTB18, FASTK, RNMT, DCBLD2, FHL1, VEGFC, TIAM1, WWC3, CTNNBIP1, BIN1, ERAP1, SDHAF2, TRIM41, ID1, JOSD1, HYOU1, MKNK2, TAF1, ISCA1, JPT2, HELB, AVEN, POLR1E, TGFBR2, PSD3, GRHL3, WDFY2, CDS1, ACER3, CFAP36, PRMT6, EEIG1, PKN1, SH3D19, YBX3, TNNT1, SLC9A6, NHLRC3, NID1, HGF, MRPS10, PDXDC1, MT1A, ACADS, TLCD3A, BTG1, SAR1A, SUDS3, NOL11, TNRC18, USP14, USP37, SSBP4, SLC17A5, TMEM39A, COL1A1, CHMP7, DLAT, TSLIG3A, CCDC34, PSME4, CNPPD1, CDKN2AIP, CDCA5, PNO1, TTC19, FLNA, IL1R1, CARNMT1, CNNM4, PRKAA2, PHGDH, CCAR1, ZNF518B, ZNF507, GPT2, ZNF664, DENND4B, SOS2, FAM177A1, CRY2, EPHB2, SSUH2, SS18L1, ATPAF1, DPP9, COPS7A, CRIPT, BAZ1B, NMI, ITPR1, EHD2, PIM3, CEP97, SCML2, BARX1, ATG16L1, SLC39A9, EYA3, CDK6, JAG1, UBC, HIPK1, CDC42, ZNF70, NPEPPS, GANAB, NUP50, FHIP2A, E2F3, SHMT2, MYL9, FTSJ3, AMFR, CMTR2, ABHD2, CTSH, SDHAF1, CREB3L1, UBAC1, CRKL, DSP, RYR1, C2orf69, R3HDM4, CUL1, ME1, RNF182, ATG5, SPOCD1, NSD3, PASK, TMEM87A, SCARB2, RRAGD, NIPSNAP3A, SLC16A14, CCS, CRYBG1, NOL8, TAF15, LARP1, CRLS1, CIAO1, KCNAB2, TK1, RFC3, SPOCK2, HMOX1, STAM2, FLVCR1, CAMKK1, MAPK6, PTPN12, CPSF3, TXN2, ADD3, DDX10, PEX6, UBE2T, AGPAT1, YWHAZ, ATXN7L3B, EMP1, CREB3L2, RANBP10, NCEH1, RNF214, RAB11FIP1, RHPN2, SLC25A32, C21orf91, ICE2, SLC35D4, TOMM5, ARHGAP21, PLCH2, RIPPLY3, DOCK7, AMMECR1, FLNC, TOR1B, FASTKD4, CTAGE4, ADAM19, RPN1, IGF2BP2, LOXL2, BZW1, PACS1, SBNO1, TP53I13, ZC3H18, FOSL2, TMEM87B, BTN3A1, LYPLA2, SH2D5, DTX3L, PPP4C, EAF1, GTF2IRD2B, BRAT1, FGFRL1, SPOPL, ARHGAP12, KDELR2, CAPS2, PSMB1, CLK3, DHX36, ZFHX3, CCDC50, NBN, SLC25A6, KCTD20, PRKAR1A, RBMS1, ZNF605, ANKEF1, KPNA4, NELFB, B3GALNT2, PNMA2, NETO2, VWA1, ATXN7L3, MOSPD1, STK17A, NUDCD2, ANKRD33B, HNRNPA1L3, HTT, TBC1D9B, ACLY, CDC7, DIXDC1, PLA2G12A, BRD4, TNFRSF1B, NBEAL1, TGFBR3, ARCN1, HP1BP3, TGFB1, EPB41L4B, NAV2, GNPTAB, ZNF449, SUN1, LIPG, STAU2, FSTL3, DDR1, RALA, DNA2, EIF1AD, TP53I11, KCNQ5, CAMK2N1, ZBTB33, SLITRK6, RAC3, NLK, MYO9B, PTCD2, NT5DC1, CORO1C, CFLAR, KRT18, MRTFB, FBXO32, CHD9, FANCE, BRCA2, GNAI2, CAMKK2, IVNS1ABP, CCDC186, KPNA6, AGO2, IFITM1, PPP1CC, PLOD1, WARS1, NAPG, HACD3, USP46, RESF1, RABEPK, KCNAB3, FOXK2, CRTAP, MSX2, PDP2, E2F2, RIT1, CROT, SLC1A5, TATDN1, NDST1, LETM1, ETS1, ACP7, MAP2K1, GPR157, PABIR2, MRPS21, ATRN, MYOF, FIGN, MEST, ATG4C, HSD17B7, SEPHS2, ID2, GBE1, YIPF6, GET4, DVL1, CBX6, PEG10, USP43, KRT32, MAPK11, CYB561A3, STAG2, SH3GL1, GINS2, STK35, NR1D2, PREX1, SRPK2, BZW2, NIPA1, SYF2, IMMT, CHSY1, CEP89, KLHL15, DIP2B, PLEKHA1, PHF14, SMARCC1, CDCA7, STRN4, FAM114A1, PPT1, ACACB, TBCB, GGT7, TIMM17A, RBL1, RIOK3, SH3BGRL3, POMT1, QTMAN, SF3B6, VPS26C, ESPN, SGMS2, HMGN4, IFT81, SACK1C, PC, RPP25L, HNF4G, HPS1, ZNF74, RHOT1, CP, THNSL2, GSR, DGLUCY, UBN1, SPRING1, CARD19, DUSP15, TMEM67, BTBD3, EID2, YBX1, FMNL1, RRAGB, GAREM1, CLU, OXA1L, SRPRB, EGR1, HEBP2, CAAP1, SMIM3, RIMS4, TFAM, LIFR, CD99L2, ZNF292, PRKCI, TMTC3, ZBTB5, GATAD2A, PSME3, ATP6V1A, LRP5, DAP, ACP2, ENTPD6, MYO18A, TOM1, TRAM2, SNCG, GVQW3, TBCK, AP3M2, COPB2, ALAS1, MEN1, THRA, GPALPP1, PXDN, TLNRD1, SKP2, HOXC10, BHLHE40, IPO8, DDHD2, CLCN4, CCNB1, NSMF, ZNF316, MAP3K5, TM7SF3, DDX56, SLC39A14, RFC2, PSAP, GEN1, CALU, YIF1B, UBE2V2, AKR7A2, LIPA, MYO1C, NCAPG, SH3PXD2A, PGAP6, BOD1L1, GAREM2, TMED10, GPR39, FAIM, FAM43A, CHST3, CASK, ITPR3, MCM6, ADGRB1, FURIN, DPYSL2, SP100, ORC1, ARHGAP33, DONSON, SRSF8, ZFAND5, MPRIP, NFKB2, EHBP1L1, CUL7, MAGT1, ARHGEF3, STMN1, COL6A1, AEBP2, POLA1, PIK3R1, TMEM11, PLP2, TRIM6, PLSCR4, MCUB, ARHGAP23, THOC5, GTF3C2, ID3, POLDIP3, GOLIM4, IFITM3, ZNF134, CARD10, SLC9A1, UROS, LGALS1, L1CAM, CPEB1, LMNB2, ARHGAP17, KIF20A, MRM2, ATP10A, SLC71A2, RFX5, CPOX, HELLS, ZNF121, DNM2, PKMYT1, ZNF217, POGK, PYGB, GSTM4, RTN3, HPCAL1, APLP1, ATG14, ACO1, SLC15A4, PIF1, SMARCA2, TERF2IP, APEX1, LIMD1, GPAM, NUPR1, ACTN4, DKK3, GOLGA8A, LMTK2, CD276, TRMT61B, RPRD2, DNAJC10, GNPAT, GSTA4, PRNP, SRRT, RPS26, HMMR, DAZAP2, RPL35A, ZFYVE26, PGD, KNOP1, TSC22D3, EMP3, PRPF4, DIP2C, ITGB1, ZNF101, ZCCHC2, RABEP1, MCAM, MTHFD1, ARHGDIA, FAM120A, MAF, NEIL3, PREPL, SUFU, CTAGE8, NCOR2, STARD7, ZBED5, CNNM1, UNC93B1, TSR3, SEC23A, ZNHIT6, GLYR1, TP53INP1, GREB1L, PYGL, NEMP1, TRIM69, RGS11, CDK2, ARHGEF37, BCL2L12, PTPN14, EI24, APAF1, TBP, RBM28, BUD13, GDF15, GHDC, GNB5, PLEKHA3, LEPROT, KCNMA1, MAP4, CD59, ARRB2, VASP, C1QL4, WDR19, GCLM, C6orf62, VCL, GIGYF2, EFHC1, MMGT1, VDAC1, RUVBL1, MAP7D1, NCBP1, MLLT11, FTH1, DVL3, GDPD5, EFCAB14, API5, ARF3, DYNC2I2, PDCD4, TRNP1, FSD1, GPSM1, EPM2A, ARID2, MYH9, CTXN1, PSMF1, SNX4, RPL7L1, SUSD5, HSD17B8, SECTM1, KCNK6, PDF, HDAC1, AFDN, DNAJC8, NDUFB6, UBN2, ZC3H7A, NF1, CENPB

Column: 12885_2022_10433_MOESM1_ESM.xls-Table_S1-Table_S1_The_sequences_of_qPCR_primers_and_siRNAs_used_in_this_study
Caption: the c-Myc target genes and mTORC1 target genes were downregulated by MYEOV knockdown (Fig. **4**)  Additional file 1
Genes (10): SHMT2, MXD4, MTHFD2L, CASTOR2, MTHFD2, MTHFD1, TBP, SHMT1, MYEOV, MTHFD1L

Column: 12885_2022_10433_MOESM10_ESM.xls-Sheet1-Table_S6_Correlation_of_mRNA_expression_between_MYEOV_and_folate_cycle_gene_sets_CASTOR2_and_MXD4_in_specimens_of_seven_cancer_types
Caption: and control siRNA (Ambion #4390843) were introduced into cells at a final concentration of **1**  Additional file 10
Genes (8): MXD4, MTHFD2, SHMT2, CASTOR2, MTHFD1, MTHFD2L, MTHFD1L, SHMT1
